Gene lists read by software from the paper's tables and supplementary files (Rummagene). Names were converted to human gene symbols, whatever the organism studied; row order is not kept.

Genes (1615): WDR97 GKN2 ZNF34 IL33R CXCL6 EIF5A SH3BP5 DDX11 ID3 POLR3H GALNT6 RFLNB NDUFB4 SLC46A2 SLC25A17 CSK SYCP3 CREB3L4 DOT1L CEP85L APBA3 TMEM42 CRY2 RAD51D KLF13 NEO1 RPTOR HTATIP2 NLN OSBPL7 CMTM6 PEX2 TRIM38 ARHGAP18 CST3 ZNF76 MYCT1 SLC24A4 AFAP1 FCGR2B SLC66A1 TAF13 TMEM60 FUCA1 DRC8 SLC15A4 SCAF8 IFITM2 KL INCENP FMO4 GOLGA8N LDHC COL2A1 SACM1L POFUT1 CRISP2 SRD5A3 IFNAR1 DSN1 EFHD2 ACAA1 SGK1 ECD TUT7 ARG1 PRXL2B ITIH4 PECR NUDT4 NT5C2 NHSL3 CDC26 F11R PLEKHM2 RNF141 SLC41A3 TRAPPC13 PLK1 COPZ2 HEATR4 MRPS6 HS3ST3B1 CASQ1 CHGB RAP2A PDE2A ERV3-1 FTMT CFL2 GTPBP3 AVL9 RPAP3 IQCB1 GALNT1 UPK3B LANCL1 PSME1 TBKBP1 XRCC4 HMBS RIPOR1 SLC67A1 SHC2 AP3B1 SNU13 CAPZA2 IRF5 RELL1 FCGR3B SFMBT2 DOCK8 C1GALT1 KIR2DS4 NUDT13 RAB22A CD300C SIGLEC14 TXNDC16 HOXC4 CNN2 GLB1 SORBS2 MCOLN3 AS3MT PLAC9 ANK3 TMED10 ANXA2R RHOB RCOR1 MRPS16 PLTP RANBP3 ERAP2 SEPTIN3 PSTPIP1 BAX RAG1 CD300A CPTP ARHGAP19 UNC5D KNG1 SYNE3 GNE POLR2J3 FAIM YWHAG HPD C10orf105 ROBO3 PSME2 SLC7A9 S1PR5 KRABD3 PTBP2 CHST12 FKBP1B INPP5K ASIC3 DNAI3 SMC4 ENDOG SOX8 BBS2 OSBPL6 SIRPA PANX1 EMILIN3 SLC22A5 TRIM59 ZNF595 NUDT16L1 IL18R1 ALPP SUN1 PGM5 GDPD3 CPA5 PPOX CAAP1 CCDC40 CES1 NARS2 BMP4 RAB4A SPINT2 SPDYE2 MPND SPOCD1 RBM27 SFT2D1 TMEM88 QNG1 NUP88 MAGEA10 TAFA1 ATG2B TOM1 TMIGD2 P2RX6 KCTD11 CCL23 XRN1 OXR1 PASK SLAIN2 KATNAL2 NPM3 VPS29 BAMBI BCL9 LRRC1 ZDHHC17 ASPSCR1 EVPL HIVEP3 SMC2 DCP2 DCAKD RXYLT1 SAYSD1 DEPDC7 VIL1 MUC20 MFSD11 ITPR3 UGT1A6 TRAPPC4 APOC1 LRIG3 GLUD1 PPP4R1 COMTD1 SYCE1L RINL VANGL1 EXOC3 MMP7 GAK LMF1 ALCAM ANGPTL6 DCHS1 VPS53 OR13A1 NREP SPP1 CCSAP FBXL5 TSPAN14 DLL1 KRABD5 NLE1 RNASEH2B VRK3 DNAJB5 CCDC134 GNAI3 CENPK PHLDA2 SLC35A5 CTSO RPS6KA2 CTRC SLC12A6 SMN2 TRIM6 NRG1 ADCY9 GALC ADCK2 TSEN2 MPV17L2 PSTK ING1 SEMA6B BMP1 ZC2HC1A LONP1 GLRX TCF20 IFI27 DIP2C MAPKAP1 VAMP4 CDC25B SLC48A1 SLC26A5 ROR2 RPGRIP1 GIN1 SIGLEC6 CDK13 KIAA1328 CORO7 HLA-DRB1 NDUFA6 SLC7A5 CMC1 C1QTNF1 IGFBP7 PDCD5 AHNAK CHD3 CRY1 CTSH WDR7 SDCCAG8 ZNF501 FCN1 LSM14A LIG1 MATK RNASE1 CITED2 TK2 KRT23 ANKRD12 HKDC1 PEX19 PAK6 MMP11 IMMP2L CROT NAP1L5 FIS1 SEC61A2 POMGNT1 SLC16A1 GPC5 ZDHHC20 RDH13 NAB1 ANG SUMF1 DDX60L SKIC8 MIS18BP1 ANKRD54 LILRB5 MSH5 LIMA1 FANCD2 VPS13C AGAP4 COMMD1 CPSF1 GNB1L PEX39 EIF2AK4 HLA-DQB1 GRWD1 ZKSCAN7 PAN3 LYRM9 XPO6 GGPS1 VEZT NLGN2 NOMO1 ZCCHC24 ZNF609 PRKAG2 ISOC1 TRAF3IP2 SERPINB10 YRDC RSAD1 BIRC2 CLCN1 DCAF4L1 TPPP2 ASF1A GOLGA6L9 HMGN1 ILRUN GSTZ1 CATSPERQ FLCN YIPF3 ABCC2 PRMT3 SIGLEC5 DNASE2 KPNA3 NDST1 TJP2 IFT140 CCDC86 IQSEC3 LRP11 ABCB4 SLC40A1 VPREB3 SLC35E1 WDR18 MEST RETN LARP1 DBF4B SCARB2 HPGD ALKAL2 COQ5 SETDB2 PGRMC2 CTNNBIP1 MRS2 CDC37 INTS1 PAPLN PXDC1 APOB PLPP6 SLAMF8 IKBKE DNAH1 SLC35G2 SLC9A1 ZNF835 LILRA5 BMPR1A CARNMT1 GSTM3 NCKAP1L SUMO3 WASF3 ZNF805 LRRIQ3 AKT1 CA2 MZF1 CLNS1A ROCK2 GPR84 FLNB MAP3K12 VPS35 IL24 CNTN2 RBMXL1 CARD11 SENP7 ICAM4 NCAM1 SNAP23 SIRPB1 LRRC32 AOPEP ITGAL PDCD1LG2 CLEC5A ALPI NFE2L1 LGALS9 CHN2 SLC27A3 YIPF5 PNPLA2 PFKP HNRNPUL1 CD109 DNAJB9 GRAP CLDN15 TUBA1B PSPC1 HOMER2 WDSUB1 CELA1 VIPAS39 GRHPR DHX38 PHF11 BCAT1 FPR3 LCP1 LRPAP1 SLC1A7 ZNF460 MORN3 RPS6KL1 LPAR1 PHF14 KANK1 BRK1 ARL1 PCOLCE2 FPGT C9 LPAR3 FAM151B NDC80 RNF13 FLT4 TOMM5 RPS18 RNGTT CD33 IDO1 PRC1 EIF3B LRRC14 PSTPIP2 PADI6 RPL11 COL26A1 TRIM36 HEY1 BAIAP3 TSHZ1 PCLAF RRP1B XKR8 FRAT2 PRXL2A NFKBID RET DR1 SLC35A1 MEN1 STX8 RYR2 REEP4 ABCF2 GNGT2 ZNF33B NIPSNAP1 ACSL5 CSNK1D SERINC1 NSUN4 LEMD2 LIAS ECI2 SLC9A3 FARP2 G3BP2 PCNT PHIP SAT2 SMPD3 GSDMD ARHGAP25 CPLANE2 TBCK PYHIN1 IFNGR1 ADAT1 ANAPC13 IFI27L1 ZNF775 ORAI1 UMODL1 TMEM176B ST3GAL1 RBM6 ANXA11 B2M PRKAG3 RBM39 EPSTI1 LSS PHF10 ARL16 ZNF24 TNIP1 PRDX5 GCAT FUT8 G2E3 ANGPT2 AMY2B ALKBH3 PDK4 MICB DCAF12 USO1 NANS KPNA1 TIMM29 ZNF234 NBN BLK MGST3 CPA3 DBH ANGPT1 RNPEP FBXL13 SMC6 CST5 TM4SF1 IREB2 RIC3 EIF3D MYOC PBX2 DPYD ZNF502 GRB10 TCL1A HBEGF NTRK3 RIN2 SSX2IP PLLP DOP1A PEA15 AKTIP FGFBP2 RMI1 ADPRS RECQL GNAO1 MAPK1 PABPC1L CD8A RPL8 MAPK3 PITRM1 MAN2B2 SECTM1 TP53I3 FAM216A PARK7 NFRKB MTHFD1 LRRC3 UST WDR25 VAPA ACAP1 ABCA7 SIRT4 B4GALT3 CLSTN1 EMC1 ZNF879 MYO6 IGSF3 SCIMP CCL15 CALM3 MATN4 CENPN PDHB MAP3K13 TMOD1 LSG1 KIR2DS2 ZMPSTE24 CACNB3 RIPK1 MS4A2 MDM2 RMI2 IKZF5 NTM TRIM9 IFI27L2 MRPS31 ERCC8 RALGPS1 MGME1 ING4 TBCD TAS1R3 TEX30 DYNC1LI2 TLR4 AUTS2 DTX3L ARF3 CSF1R KLF11 BBX NCMAP TMEM51 UMOD SERPINA9 NCALD TNS3 CAPN2 MATCAP2 GSDME SLC18B1 MFF CCR4 TIMD4 COP1 SCRN3 DCTN5 CYB5R2 ETV7 DCLRE1B HRK RGL3 INHBC EPOR CRYBB1 BCL7B H2BC21 JOSD2 PKIA CD300E MYOM1 VAMP5 SECISBP2L NT5DC1 MMEL1 POLR2C NEBL SLX4IP HS6ST1 BNIP1 CANX CEMIP2 SMARCC2 NT5M CDCP1 CMTM4 ROBO1 OCEL1 ARMH3 TRIM24 CACNA1I SMIM1 TTC4 KLHL9 DISP1 PPIC USP15 WFIKKN1 CFAP68 VSIG2 ZNF212 MKNK1 CEP68 TGM1 B3GALNT2 METTL27 HACL2 MAPKAPK3 CFAP95 CCR3 TRAPPC11 FCGR2A CYP21A2 ESD ITPRIPL1 FNDC3A SP110 ALPK2 PPP2R5A PPIA TGFB3 AP3M1 FASTKD5 NOD2 LETMD1 TATDN2 SLC33A2 CEP43 FAM50B GPR183 DHFR2 STAP1 CFAP70 AGPAT1 CHSY1 FHAD1 PTGR3 ENPP5 MANSC4 BAG2 C1orf226 GAA HEG1 CFHR5 EEF1AKMT3 ATG7 ESM1 ACOT11 GPM6A GLTP BAIAP2L2 ZWINT CSTB CYP2D7 UROD FABP2 RNF130 ENSA BTNL3 HOMER1 KRT81 ASL SCGB1C1 LPXN RPN1 SMG7 LRRK1 RNASE6 ITGB2 CST7 SIRAL2 HLA-B DCBLD2 ATG101 IRAG2 ICAM5 MMP8 ABAT PRDM15 UBE3C DHX36 GALK2 TRAF1 BST1 FCAR DAPK1 PPWD1 OSGEP ARHGAP21 HSPA6 SRP14 DTX1 ZNF224 RIPOR2 CA6 MXRA7 BPI RSRP1 ZNF101 RUFY1 GPR83 IL21 TSNARE1 TMEM259 CHMP2B TENM4 TMED5 EIF2AK1 TSPAN31 KLF2 PODXL CNIH1 RDH11 PHACTR1 PCSK5 CFH RPAP2 PGP ANO5 MRPL33 EDIL3 WDR11 ARHGAP15 PRKCSH DNMT1 CD163 ALKBH5 COL9A2 EFHB RPS20 SEMA4A MEFV SUPT4H1 ANKLE1 YBEY PSMB4 MRPL2 PPP4R4 AGAP3 SAR1A NEGR1 IRAK3 PSPH GALNT10 PILRA SUPT20H ICAM2 DDA1 PPIP5K2 SYPL1 GNMT MRPL21 SYS1 ENC1 USP25 CTNNB1 NGRN ZFAND4 SF3A3 MMP12 KITLG RNASET2 FBXO15 TEAD2 RWDD1 MYO5A BTN2A1 ADK PYGB EFHD1 MEI1 TTLL4 PEF1 ZNF197 EPS15L1 ZNF677 ABCD3 BRD2 SNAPC5 BTN2A2 EFR3A CACNB4 DLG5 RAB20 LILRB2 CLHC1 ABHD12 C6orf62 GCH1 SCCPDH SCN8A CADM1 PPA2 MRPS21 RNF41 CARS2 MUC4 HLA-DOB IFT52 ZCCHC7 GTF2F2 PLA2G7 DMKN ZNF544 NECTIN2 SHOC1 MCMBP S100P IGSF9B SNX8 TXNDC15 DEF6 AHSG ZBTB49 TFB2M NT5DC3 PPM1M TMEM184B MPZL2 ASPN KLK14 STT3A PIK3R3 CAST CEP63 HSPB1 DHX8 ADPRH VPS8 UBE2D3 ACYP2 CPN2 LAPTM5 IL12RB1 TNFRSF1B ATP5IF1 RAB31 POMC DARS1 SMARCA2 HIPK2 CDH15 TEK MYOM2 CHD7 GPR108 THBS2 RPL22L1 PINK1 ADGRB1 CHRNB1 SLC3A1 PPFIBP2 NAV2 KAZN TREM1 TMEM254 CYB5R3 GPR20 MAPK14 RYK ABCC1 TYMS RAB21 SSBP3 NAA38 MCM6 FPR2 MPI CD37 INTS11 CLIC3 MPZL3 UNC45B PON2 HLA-DPB1 FNTB MCEMP1 SOAT1 PACSIN1 CDK5R1 IL17RB KNSTRN MARCKS CAPG RNF10 PRKCE CCL28 CFHR1 SP140L TTC38 MANBA CCDC163 AHCTF1 CCDC186 CCZ1 HPGDS SLC2A5 LARGE1 MGAT4A TM2D1 H2BC12 BLTP3A UCMA DPH1 EPHB3 PDCD1 MAGEF1 TPSAB1 SIRT1 SLC35D3 IVD ZBED3 QSOX1 TAFA2 PIK3C2A KRT10 NECAB2 BCAM CANT1 DDO RABEP1 VAMP8 SECISBP2 GSAP WDR82 LGALS8 TNN FEM1B RBM15B QPRT ABCA13 AAR2 CHD1L SAMHD1 HDHD2 KLK7 ARFIP1 TMEM176A PDE6B CEP152 TUBA1C AGPAT2 KLHDC7A TMEM237 KRT5 TAF1C RING1 TOP6BL PIGK SLC35G5 NME3 THG1L SRL KIAA0040 RSPO3 SFXN5 FLRT3 SPATA31D4 AP3B2 C4A C9orf78 WSB1 COG2 TMEM132C TRABD2A MFSD6 NBL1 RHOT1 FAM177A1 RPL31 ERCC1 MSC TXNL4B SFT2D2 CYTH2 EVI2A DESI1 TNFRSF21 XPO7 FAM110A ADD3 SIVA1 MRPL34 OBI1 CRIM1 FRAT1 LILRB1 AVIL RBL2 GFRA1 DDX60 FGFR4 ENPP3 RAB11FIP4 DHRS9 MPC1 MAPK13 PSAP EEF2K ULK3 STK32B HTRA3 SRP72 MRPS33 SH3YL1 PDCD6IP SNAPIN SPG7 ABCC3 HAUS4 CTSB LY6G5C RAB8A FAM149B1 MAPKAPK2 RNF150 CCT4 HEXIM2 DRGX THAP5 SIGLEC11 PPP1R16A TMC6 PPID NAP1L4 ALOX5 PARP14 LCAT GGACT ATF6B PKNOX1 CARD8 MMP25 MFSD1 CLOCK PKHD1L1 DMPK PNPLA7 TAX1BP1 LAIR1 SLC25A12 GPX3 UGGT2 DPYSL4 SP4 SYNE2 FHIT ZFAND3 DHRS12 CEP19 GPD2 CHCHD10 LRRC8B SLC25A29 TMEM170A CDK5RAP2 PHOSPHO2 SERPINA11 DOCK9 SERINC5 SPPL3 NOP14 ARHGAP17 TBC1D7 CCK SYNJ2 SESN3 AGFG1 LRRC4C MRFAP1 LILRB4 TRMT6 TPM2 LRRC45 SLC4A2 CUTA TG TMEM50A HSDL1 ANKRD6 PGGT1B PPP2R1B MRPL48 PDE5A NEURL4 CEP83 GRIN3B LYRM2 OMA1 ADAT2 PFKM KRT86 CCR1 LUC7L HPSE HDGFL3 UBR7 ZNF772 GJA3 ACOT4 EIF4A3 PTPRE NUP133 ATP7B SNAPC1 AKR1C2 HDHD5 CD96 NEIL2 MAFF H2BC26 MSRA EIF4EBP2 SOCS3 PIGS ZNF626 TSPAN3 TBC1D32 KLK8 WTAP PXK TRPM2 ACAT1 TM6SF1 MINAR1 EIF3G ACD SIRPG CYB5D1 WWC1 ACP1 UBA7 SAMSN1 SNAP29 ANXA5 CCRL2 NOPCHAP1 LRRFIP2 CAPZB RFX7 PHPT1 VEGFA VWA2 ZNF470 BLM PHLPP2 IFFO2 MINDY2 APOBR CCL4 PAQR8 ASNS IQCN GPANK1 HUS1 L3MBTL4 KIF13A KIR2DL1 GMPR MAP7D1 MS4A7 FOXK1 SPDL1 LDB2 SRPRB TBCE SGPL1 KSR1 CD207 TAGAP BEND7 DLL4 CHST11 KCNA10 CTSL TCF7L2 DEFA1 IFIT5 DCPS APOBEC3F HLA-DQA1 NDUFA11 MED29 SLC25A11 SLFN12 GCC2 SAE1 CCNJL KY ZNF230 FHL2 PPP4R3A PHGDH ATAD1 MAPK8 PMS2 TOR1A PPARGC1A PRND CAPS FAM20B JPH4 MAST3 FAM177B RBM12 SON THBS4 ZNF548 MACIR PYCR2 TSPAN16 MBD2 LIN52 GNB5 NPW NMRAL1 PRPF6 KRT79 FAAH SLITRK4 BAG5 METTL22 CST8 EAF2 DUSP14 VASP BLVRA NKX3-1 AIF1 IL27 RAD51AP1 SHE NEFH IL10 ABO WAPL SNAI3 MPP2 CCDC122 ASNSD1 IL26 LGALS1 GNG8 FBXL4 GCNT2 CENPB MX2 ZFP57 AKT2 CETP ENTPD5 UNC13D ELAC2 NUDT12 SLC30A7 PPFIA4 ATP1A4 PAXBP1 UCKL1 UBR2 CHST4 LY96 CACNA2D3 VAV3 MRPL10 C1QTNF9 MYO7A NAGLU SHISA7 SKAP1 LIN7A IRF2 HP ANAPC4 CDHR1 GCG CMTM8 SMOC2 ALPG AGR3 ABHD2 GBA2 GCA AGAP1 FBN1 PET100 AP1M2 JRK RAF1 KYAT3 SULF2 BUD23 TRIM35 GLYCTK VIT KRT77 CBX1 LAMA2 SEC13 NAA16 COG1 RPP25L GOLGA3 CUL2 RAD51C PLA2G2A EIF3L TMOD3 TMEM70 NOA1 GCSAM UGT8 FCRLB MTHFS CEBPZ VOPP1 PEX11A NMI CRLS1 KRCC1 DYNC1LI1 WDR4 ZNF154 DSE MAPK9 MPZ ARLN CYTH1 CASP7 ST6GALNAC4 SLC25A37 DCTN2 NAXD APMAP FAM167A BTNL8 PLEKHA2 NTN5 CXCL9 CR2 BTG2 CDKN1A PRDX1 ABI1 FNIP2 BTNL9 CYSTM1 NTF3 BAG6 PTGFRN PRRG4 MICA DRAM1 SPATA20 CERS3 FDFT1 MAP6D1 TM2D3 ZNF124 MRAS CPVL CCZ1B LRRC56 ZNF571 RPN2 CD101 TSPAN10 ARPC1B MSRB2 KCNJ15 PPIL3 POLR1E U2AF1 NFATC3 HAAO SERPIND1 SLC44A5 NSUN6 LRBA QPCT ZSWIM4 POLR1G SNX10 DMXL2 OPCML KLHDC4 VPS26A SSH3 SLC38A6 CRISPLD2 ACTMAP LPIN2 EHHADH BASP1 UBE2L3 DAPK2 CNTROB LYG1 ZNF780A STX2 PAM16 GPATCH2L CAPN3 CMTM3 LYPLAL1 RSBN1L MED23 MAPRE2 WDR48 ITPRID2 PLPP2 RCSD1 LRCH4 PGAP2 PCCA DHX16 PDE8B PEAR1 IMPDH1 TYK2 SDSL CYP2D6 PCDH12 IFIT1B APOL1 FANCE SP100 MECR SLAMF1 TMEM43 APOA4 TSPAN15 TNFSF4 GSTA1 C6orf120 MBTPS1 PTK2B AIFM2 PSME4 LY6G5B GIMAP7 SLC75A1 TMEM263 RNF207 SLC5A3 GOLGA8B CBS EXOSC2 LAPTM4B RRP12 HSPG2 CYLD RCCD1 ACOT1 DNAJC17 TGIF1 COL11A2 KCNT1 HBG2 ZNF697 PSAPL1 TFDP2 SLC25A38 CD55 BICC1 API5 SHFL TAS2R60 RRM1 RBL1 PIM1 PLXDC2 GFUS NME4 SMAD4 GALNS
Column: SupplementaryFile1.xlsx-Supplementary_Table_2-Supplementary_Table_2_Membership_of_nominal_molecular_candidates_across_the_three_screening_sources

Paper: PMC13680458
